Paper: PMC7327910
Gene lists read by software from the paper's tables and supplementary files (Rummagene). Names were converted to human gene symbols, whatever the organism studied; row order is not kept.

Column: FEB4-10-1389-s005.xlsx-human_F_test-Gene_Symbol
Caption: and controversial genes. There was only one dataset in mouse, including 9042 genes (Table **S4**)  Table S4. Essential and nonessential genes in human and mouse  Click here for additional data file
Genes (10): CHAF1A ECT2 EPPK1 HAUS5 NUP214 ORC3 RBBP6 SMC4 USP5 WDR3

Column: FEB4-10-1389-s005.xlsx-human_F_test-Gene_Symbol_1
Caption: and controversial genes. There was only one dataset in mouse, including 9042 genes (Table **S4**)  Table S4. Essential and nonessential genes in human and mouse  Click here for additional data file
Genes (1158): AASDH ABCA12 ABCA3 ABCA5 ABCA6 ABCD1 ABCF3 ABHD13 ABHD18 ACADS ACADVL ACAP2 ACKR2 ACOT4 ACSS2 ACSS3 ACTN3 ACTR3B ADAM17 ADAM28 ADAM32 ADAMTS5 ADAMTSL3 ADARB1 ADCY2 ADGRA3 ADGRE1 ADGRV1 ADORA1 ADRB2 ADTRP AFAP1L1 AFDN AGAP5 AGL AK9 AKAP1 AKAP13 AKR1C2 AKR1C4 ALDH1A2 ALDOC ALKBH4 ALOX15 ALOX5 AMMECR1 AMMECR1L ANKAR ANKEF1 ANKIB1 ANKMY2 ANKRD10 ANKRD13A ANKRD27 ANKRD28 ANKRD31 ANKRD42 ANKRD45 ANKRD50 ANKRD55 ANKRD61 ANKS1B ANO2 ANO4 AOX1 AP1S3 AP2A1 APBB1IP APBB2 ARFGAP1 ARFGEF1 ARFIP2 ARHGAP21 ARHGAP26 ARHGEF10 ARHGEF6 ARID3B ARID5B ARL13B ARL15 ARL6IP4 ARMC9 ARMCX1 ARMCX3 ARRDC3 ARSK ASAP1 ASB9 ASGR2 ASL ASMT ASXL1 ATAD2 ATF7IP ATG10 ATG4C ATP11A ATP11B ATP11C ATP13A3 ATXN1L AUTS2 AXIN1 B4GALT6 BACH1 BAG2 BAG3 BANK1 BBS4 BCAS3 BCKDHA BCOR BICC1 BIN3 BMAL1 BMP7 BORCS5 BSND BTBD6 C10orf88 C11orf65 C15orf61 C1QTNF6 C1orf54 C2CD2L C2orf15 C3orf38 C3orf62 C3orf70 C5orf24 C6orf120 C6orf52 C9orf43 CA5B CADPS CALCOCO1 CALU CAMSAP1 CAMSAP2 CAMTA2 CAP2 CAPN1 CAPN5 CARMIL1 CASD1 CASP8 CASP8AP2 CASTOR1 CATSPERG CBX2 CBY2 CC2D1A CCBE1 CCDC141 CCDC149 CCDC150 CCDC175 CCDC39 CCDC66 CCDC7 CCDC73 CCDC8 CCDC88A CCDC97 CCL28 CCR8 CD320 CDCP1 CDH6 CDK14 CDK16 CDKL4 CDR2 CEP128 CEP131 CEP170B CEP19 CEP89 CERS6 CFAP221 CFAP44 CFAP47 CFAP61 CFAP70 CFAP74 CFAP92 CFAP96 CFAP97 CGN CHCHD6 CHD1L CHD3 CHD6 CHID1 CHML CHPT1 CLCN5 CLDN12 CLUH CMAS CMKLR1 CNTLN CNTN5 CNTNAP2 CNTNAP3B COL2A1 CPO CPXM2 CREB3L2 CRELD1 CRISPLD1 CRISPLD2 CRTC2 CRYBB1 CSPP1 CSRP1 CT45A3 CTAGE1 CTBP2 CTIF CUEDC2 CUL7 CUX2 CWC27 CXCR1 CYB5R1 CYP1A1 CYP20A1 CYP46A1 DAGLB DCAF10 DCHS2 DCUN1D4 DENND2A DGAT2 DHRS1 DHRSX DHTKD1 DHX32 DHX34 DHX40 DIAPH3 DIP2B DIP2C DISP1 DLEC1 DLX4 DMTF1 DMWD DNAH10 DNAH7 DNAH9 DNAI4 DNAJC13 DNAJC16 DNAJC22 DOCK11 DOCK2 DPY19L3 DRC9 DSE DSEL DSP DSTYK DTNB DTX3L DUS1L DYNC2H1 DYNC2I1 DYNC2LI1 DYSF DZIP1 DZIP3 E2F7 E2F8 EDEM3 EDNRA EFCAB6 EFHB EFNA4 EGFLAM EHD1 EIF2AK3 EIF2D EIF4E1B ELFN1 ELK4 EMILIN2 EML1 EML5 EML6 EMSY ENTPD5 EPB41L4A ERC2 ERI3 ERICH5 ERMAP ERMP1 ETS2 ETV5 EVI2A EXT2 F11R FADS1 FAM111B FAM117A FAM135A FAM13A FAM151B FAM169A FAM185A FAM220A FAM227A FAM234B FAM76A FAM86B1 FAM91A1 FANK1 FAR2 FAT2 FAT3 FBXL3 FBXL4 FBXO21 FBXO3 FBXO34 FBXO38 FBXO47 FBXW5 FCER2 FDXACB1 FGD6 FGF13 FHOD1 FILIP1 FKBP8 FLNB FLNC FMR1 FNDC3A FNDC4 FNDC7 FOXN2 FRG2 FRMD6 FRRS1 FRRS1L FSCN1 FSD1L FUNDC2 FYCO1 FZD4 GABRG3 GALNT13 GALNT6 GALT GAN GAREM1 GAS2L1 GAS6 GBA2 GBP2 GCC2 GCFC2 GDAP2 GDF9 GDI1 GEN1 GFRA2 GFRA3 GINM1 GLDC GLG1 GLRA2 GLYATL3 GLYR1 GMEB2 GNA12 GNPNAT1 GOLGA1 GOLGA2 GOLGA4 GOLGA6L4 GOLGA8B GP1BA GPAT4 GPATCH8 GPHN GPR137C GPR155 GPR160 GRAMD1C GRAMD2B GRID2 GRIK4 GRINA GSTA4 GSTK1 GTF2IRD1 GYS1 H1-5 H1-8 HABP4 HAPLN1 HAS2 HECW1 HECW2 HELB HES6 HEY1 HK1 HNF1A HNF1B HOMER2 HOOK2 HOPX HPCAL4 HS2ST1 HS6ST3 HSPA13 HSPA1L HSPA4L HYAL1 HYI IFNAR2 IFT46 IFT74 IL17RB IL17RD IL27RA IL3RA IL4R IMPG1 INPP4A INTS6L IPO8 IQCH IQCK IQGAP2 IQSEC1 IRF7 ITCH ITGA9 ITPR1 ITPR3 ITSN1 IZUMO1R JAKMIP1 JARID2 JCAD JOSD1 KANK1 KANK2 KANK4 KASH5 KBTBD6 KCNN2 KCTD1 KCTD19 KDM5A KHDC1 KIAA0319 KIAA1328 KIAA1549 KIAA1549L KIAA1958 KIF13A KIF1A KIF2A KIF5B KIF6 KIFAP3 KIFC1 KIRREL3 KLC4 KLHDC10 KLHDC9 KLHL15 KLHL2 KLHL9 KMT5B KPNA5 KRCC1 KRT36 KRT80 KSR1 L3HYPDH LAMA1 LAMB1 LAMP3 LAP3 LARP1B LARP6 LATS1 LAX1 LAYN LCA5 LCA5L LCLAT1 LCOR LCORL LDHAL6B LEFTY1 LIMCH1 LLGL2 LMBR1L LMTK2 LNPEP LNX1 LONP2 LONRF1 LPGAT1 LPIN1 LPIN2 LRCH1 LRCH2 LRCH4 LRIG2 LRP2 LRRC27 LRRC61 LRRC8D LRRCC1 LRRTM4 LTA4H LTBR LUZP2 LYPLA2 M1AP MACC1 MACROH2A2 MAGEA1 MAGEA10 MAGEA6 MAGED2 MAGI1 MALRD1 MAN1A2 MAN2A1 MAN2A2 MAP1B MAP3K15 MAP7D3 MASP2 MAZ MBD5 MCEE MCF2L2 MCMDC2 MCRIP1 MCU MCUB MEF2A MEIOB MEIOC METAP1D METTL25B METTL6 MICAL2 MIDEAS MIDN MIER2 MIGA1 MIOX MIP MKKS MMP2 MOB2 MOSPD2 MPP7 MRPS18B MRS2 MT1A MTMR7 MTURN MTUS2 MUC12 MVB12B MX2 MYBL1 MYBPC2 MYEF2 MYH3 MYO5A MYO6 MYOF MYOZ2 MYRFL N4BP1 N4BP2L2 N4BP3 NAA40 NAALAD2 NAB1 NBPF20 NCF2 NCKAP5L NEB NECTIN3 NEIL3 NEK10 NEMP2 NEO1 NETO2 NFIA NFKBIL1 NFKBIZ NHLRC3 NHSL1 NIPSNAP2 NIPSNAP3A NKIRAS1 NLRP5 NMRAL1 NOMO2 NPFFR2 NPIPB15 NPIPB6 NPTN NR1D2 NRCAM NRIP1 NSD1 NSD3 NSUN2 NT5DC2 NUCKS1 NUDT13 NUDT7 OCEL1 ODAD1 OGG1 OLFML1 OPHN1 OR1E1 OR2M3 OS9 OTUD1 OTUD3 OTUD4 OTULIN PAG1 PARD3B PARP4 PARP6 PARP8 PARPBP PAX6 PBK PBRM1 PBXIP1 PCDH15 PCDH7 PCNX1 PCNX2 PCSK5 PCTP PCYT1B PDE1C PDE6B PDE8B PDIK1L PDP1 PECR PEG3 PER2 PER3 PGA3 PGAM4 PGAP1 PGAP2 PGAP6 PGCKA1 PGM1 PHACTR2 PHF2 PHKG1 PHLPP1 PHLPP2 PHOSPHO2 PHYHD1 PIAS2 PICALM PIGL PIGN PIGW PIH1D2 PITPNC1 PIWIL3 PKHD1 PKHD1L1 PKP4 PLCD1 PLCD3 PLCD4 PLCG2 PLCH1 PLD2 PLEKHA1 PLEKHA3 PLEKHF2 PLEKHG1 PLEKHH2 PLEKHM2 PLN PLPP5 PLPP7 PLPPR1 PLTP POFUT3 POGLUT1 POM121C POMT1 PON1 POTEF POTEM POU5F1 PPIAL4C PPIL3 PPM1N PPOX PRAMEF12 PRAMEF4 PREX1 PRKN PRMT9 PRR14 PRR14L PRRC2B PRSS54 PRUNE1 PRUNE2 PSD PTGR1 PTPRZ1 QNG1 R3HCC1L RAB11B RAB23 RAB28 RAB2B RAB39A RAB3GAP1 RAB4B RABEP1 RADIL RALGPS1 RALGPS2 RANBP17 RAP1GAP2 RASA2 RASL11B RASSF4 RASSF5 RAVER2 RBAK RBM11 RBM15B RBM26 RBM45 RBPMS RCAN2 RCN2 REG1B REP15 RFPL1 RFPL3 RFX7 RGPD4 RGS17 RGS8 RIGI RIMOC1 RIMS3 RIMS4 RIPK1 RIPOR1 RNF103 RNF111 RNF13 RNF144A RNF148 RNF213 ROBO3 RPGRIP1L RRAGB RRP1B RSPH1 RUFY2 RUFY3 RUNDC1 RUNDC3B RUNX1T1 RWDD2A RYR1 SACS SALL4 SAMD7 SAMD8 SASH1 SATB1 SCAI SCAPER SDC2 SDF4 SDK1 SEC14L5 SEC14L6 SEC16B SECISBP2L SEMA4B SEMA5A SENP1 SERAC1 SERPINF2 SERPING1 SERPINI1 SESN3 SFMBT1 SH3BGRL2 SH3BP5 SH3D19 SHCBP1 SHISA4 SHROOM3 SIAE SIDT2 SIGIRR SIMC1 SIPA1L1 SIX4 SLC10A4 SLC12A3 SLC12A8 SLC24A2 SLC25A36 SLC25A4 SLC25A43 SLC28A2 SLC35D2 SLC35E2B SLC35F5 SLC35F6 SLC37A3 SLC3A1 SLC41A3 SLC4A8 SLC6A16 SLC6A20 SLC71A2 SLC7A8 SLC9A6 SLC9D1 SLCO2B1 SLCO3A1 SLCO5A1 SMAD1 SMPD3 SMYD2 SMYD5 SNAP47 SNAP91 SNX21 SNX29 SNX7 SOCS1 SOCS5 SOCS7 SOS2 SP110 SP140 SPACA1 SPAG1 SPATA6 SPATS2L SPDYA SPIN3 SPMIP5 SRGAP1 SRRM5 SSMEM1 ST3GAL5 ST6GALNAC3 ST7L ST8SIA1 STARD9 STAT5A STEAP1B STIM1 STK16 STK26 STK36 STK40 STOML1 STOX1 STRN4 STX17 STX2 STXBP1 SUSD1 SVOPL SWAP70 SYBU SYCP1 SYDE2 SYNE1 SYNJ2 SYNM TAB3 TAC3 TAF1L TAF7L TAF9B TANC1 TARBP1 TATDN2 TBC1D22A TBC1D22B TBC1D25 TBC1D9B TBCCD1 TBX18 TBX3 TCEANC TCF7L1 TCFL5 TCP11L2 TCTA TCTN3 TDG TDRD10 TDRD6 TDRKH TECTA TERT TET1 TET2 TEX9 TFCP2 THBS4 THNSL1 THPO THSD7B TIA1 TIAM2 TIFA TIGD1 TIGD2 TIGD4 TIGD6 TIGD7 TLE1 TLL1 TM4SF18 TM4SF19 TMBIM4 TMCC2 TMEM100 TMEM106C TMEM11 TMEM150C TMEM184B TMEM200A TMEM237 TMEM254 TMEM260 TMEM267 TMEM39A TMEM53 TMEM63C TMOD2 TMTC2 TMTC3 TMX4 TNFRSF21 TNFSF13 TOB1 TOP6BL TPCN1 TPRA1 TPRG1 TRABD TRAK2 TRAPPC10 TRAPPC12 TRHDE TRIM2 TRIM23 TRIM50 TRIM54 TRIM64C TRPC1 TRPM4 TSLIG3C TTC13 TTC17 TTC28 TTC3 TTC39C TTC8 TTL TTLL11 TTLL12 TTLL7 TUFT1 TULP2 TXNDC11 TXNDC16 TXNDC2 UBAP1L UBE4A UBOX5 UBR1 UGGT1 UGT8 UNC5C UNC93A USH2A USP17L13 USP20 USP29 USP33 USP34 USP4 USP44 USP47 USP50 UTP14C UTRN UTY VAC14 VAV3 VCAN VIPR2 VPS50 VRTN WDPCP WDR19 WDR76 WSCD1 WWP2 XCR1 XIRP2 XPNPEP1 XPR1 XYLT1 YOD1 YTHDF1 ZBED5 ZBED6 ZBTB14 ZBTB38 ZBTB41 ZC3H14 ZCCHC12 ZFAT ZFHX3 ZFP28 ZFP30 ZFP69B ZFP82 ZFYVE1 ZGRF1 ZHX3 ZKSCAN5 ZMIZ2 ZMYND11 ZMYND12 ZNF10 ZNF133 ZNF155 ZNF160 ZNF165 ZNF189 ZNF211 ZNF215 ZNF222 ZNF224 ZNF248 ZNF256 ZNF26 ZNF264 ZNF280D ZNF285 ZNF292 ZNF30 ZNF318 ZNF322 ZNF329 ZNF331 ZNF334 ZNF33B ZNF358 ZNF384 ZNF385B ZNF415 ZNF425 ZNF429 ZNF44 ZNF440 ZNF446 ZNF451 ZNF460 ZNF479 ZNF507 ZNF513 ZNF525 ZNF526 ZNF528 ZNF530 ZNF534 ZNF540 ZNF552 ZNF555 ZNF566 ZNF582 ZNF586 ZNF596 ZNF607 ZNF611 ZNF613 ZNF621 ZNF626 ZNF641 ZNF649 ZNF652 ZNF7 ZNF705B ZNF705D ZNF71 ZNF727 ZNF728 ZNF737 ZNF749 ZNF75D ZNF770 ZNF776 ZNF778 ZNF790 ZNF793 ZNF805 ZNF808 ZNF821 ZNF827 ZNF841 ZNF880 ZNF92 ZNF98 ZNG1B ZP1 ZRANB3 ZSCAN16 ZSCAN21 ZSCAN31 ZSWIM4 ZYG11A ZZEF1
